Source: Rummagene, which extracts columns of genes from supplementary tables. Genes are given as human symbols even where the study used another organism, and not in the table's order.

Genes (274): IL33R, NTRK3, GREM1, DCC, F11, CDKN2A, GDNF, CYP17A1, ZBTB16, EYS, MMP13, PDYN, GATA1, KLK6, CAMK2A, DPP6, DAO, DAOA, ISL1, LPA, MYBPH, MMP12, EDNRB, MAG, ASPM, SLC6A3, RP1, SLC5A7, IL17A, TWIST1, SELE, PCSK1, ALPP, ADRA1A, GJA3, CXCR2, BUB1, ADH1B, DLX5, CHRNA2, ABCC2, CNGB1, BRIP1, VIP, TNFSF11, EYA4, PLP1, KL, SLC9A3, FGB, SERPINB2, ORC1, NR5A1, AFF2, RGR, CLIC5, SCN4B, CDH13, RPS10, KCNE1, FOXM1, PF4, TULP1, EEF1A2, CFHR4, ADRB2, CDKN3, HNF1A, ALAS2, TNXB, ABCA12, CNGA3, KIF5A, GRIN1, NXNL1, PCDH15, IVL, LOXHD1, SLC18A3, COL17A1, PTPRT, APOA5, EZH2, FSHR, PLG, BDNF, CFP, SPP1, SALL1, SLC12A1, CHAT, IFNB1, MMP1, OXT, FCGR3B, MYOC, MAD2L1, IL21, TFF2, SIX2, INHA, TFAP2A, GCKR, POU1F1, RETN, CACNB4, CENPE, KCNT2, SCN1A, MYOCD, NEK2, DNTT, HTR3A, TNNT3, ANGPT1, GH1, KRT14, INSL3, MYOZ2, CD36, ADRB1, DLL3, IL1A, TSLP, CGA, MMP3, BUB1B, XDH, AGER, SCN8A, PITX2, PROP1, PDX1, CSF3, RS1, RAD54L, SCN10A, TUBB3, MC4R, CRH, AGTR2, CCNA2, NDP, GAL, TERT, CFHR3, ABCA4, OTX2, C8B, HSPB2, PAX7, GRIA1, BMP15, SLC16A8, GPER1, THPO, MYCN, PTH1R, AGRP, PKD1L2, AHSG, APOA1, POU4F1, GJB2, SRY, TEK, STX1A, ABCB4, MYH6, IBSP, CHRM2, EXO1, TRPM1, IL13, MUC2, PGR, MYBL2, COCH, SLC6A4, FGF21, FHL1, CCNE1, ARG1, TFR2, SOST, CHRNA4, BIRC5, CLDN14, ELAVL4, TOP2A, BCHE, PCSK9, MUSK, TGM5, NTRK2, GJB6, MAPK10, TFF1, IHH, C6, F2, FGF10, TSHR, FGF2, TGM1, SCN11A, NOS1, PLK1, TBR1, E2F2, PROC, PTHLH, BFSP2, GFAP, UCP1, CYP1A1, HMGA2, AFP, MYH7, IL1RAPL2, PYCR1, MMP20, FGF5, DES, NRG1, CNGB3, CYP1A2, HELLS, ERBB4, MKI67, KLK3, VGF, GCGR, CYP27B1, SCN4A, KCNQ2, MMP10, GBA3, KISS1R, COL11A1, SNCA, RBP4, CCK, BLM, SFTA3, GUCY2C, COMP, MYBPC1, CR2, SLCO1B1, WDR62, GNB3, KRT1, COL10A1, KCNB1, MME, DSPP, ATP1A2, GAD1, MASP1, CCBE1, UMOD, AGTR1, TTPA, KIR3DL1, STIL, LIM2, RECQL4, ALOXE3, GHR, PIWIL1, MYH2, TRIM63, COL9A1
Column: 12885_2026_16534_MOESM1_ESM.xlsx-Table_S3-ID

Paper: PMC13732848 (part 3 of 3)
